Paper: PMC5192062
Gene lists read by software from the paper's tables and supplementary files (Rummagene). Names were converted to human gene symbols, whatever the organism studied; row order is not kept.

Column: cti201671a.nxml--Gene
Caption: 13, 14, 15, 16, 17, 18 These specific conditions are designated as Syndromic CMC (**Table 1**)  Syndromic CMC and CMCD: clinical and immunological phenotype and molecular defects/genetic etiologiesSTAT3AIRECARD9IL12RB1 IL12BSTAT1RORCIL17RAIL-17RCIL17FTRAF3IP2
Genes (8): AIRE CARD9 IL17F IL17RA RORC STAT1 STAT3 TRAF3IP2
